Paper: PMC5354715
Source: Rummagene, which extracts columns of genes from supplementary tables. Genes are given as human symbols even where the study used another organism, and not in the table's order.

Column: oncotarget-08-9067-s002.xls-S1-Unnamed_4
Caption: Global proteomics analysis identified 1,281 proteins in total (**Supplementary Table S1**)
Genes (1172): A1BG A2M AAAS AAMDC ABAT ABCB7 ABHD10 ABHD17A ABL2 ABLIM1 ACAA1 ACAA2 ACAD9 ACADM ACADS ACADVL ACAT1 ACE ACO1 ACO2 ACOT1 ACOT13 ACOT9 ACP1 ACSL1 ACSS1 ACTA1 ACTG1 ACTN1 ACTN2 ACTN4 ACTR1A ADCY6 ADGRB3 ADGRF3 ADH1C ADH5 ADHFE1 ADIPOQ ADPRHL1 ADRM1 ADSS1 AFG3L2 AGL AGT AHCY AHNAK AHSG AIFM1 AK1 AK3 AK4 AKR1A1 AKR1B1 AKR7A2 ALAD ALB ALDH2 ALDH3A2 ALDH4A1 ALDH5A1 ALDH6A1 ALDH7A1 ALDH9A1 ALDOA ALDOC AMBP ANK3 ANKRD2 ANP32B ANXA1 ANXA11 ANXA2 ANXA4 ANXA5 ANXA6 ANXA7 AP2B1 AP2M1 APBB2 APCS APEH APOA1 APOA4 APOBEC2 APOD APOE APOH APOL4 APOOL AQP1 ARF3 ARF4 ARHGAP1 ARHGAP11A ARHGAP21 ARHGDIA ARHGDIB ARL1 ARL3 ARL6IP5 ARL8B ARPC3 ARPC4-TTLL3 ARRB1 ASAH1 ASMTL ASPN ATAD1 ATAD3A ATIC ATP1A1 ATP1A3 ATP1B1 ATP2A2 ATP2B4 ATP5F1A ATP5F1B ATP5F1C ATP5F1D ATP5F1E ATP5ME ATP5MF ATP5MG ATP5MJ ATP5MK ATP5PB ATP5PD ATP5PF ATP5PO ATP6V1A ATPAF1 ATPAF2 AVIL AZGP1 B2M B3GNT2 BAG3 BCAM BCAT2 BCKDHA BCKDHB BCL2L13 BCL9 BCL9L BCS1L BDH1 BFSP1 BGN BIK BLVRB BSG BTBD8 C1QBP C1orf50 C4BPA CA1 CA2 CA3 CALD1 CALM2 CALR CALU CAMK2B CAMK2D CAND2 CANX CAP1 CAP2 CAPN1 CAPN11 CAPN13 CAPN2 CAPN3 CAPNS1 CAPZA2 CAPZB CAST CAT CAV1 CAVIN1 CAVIN2 CAVIN4 CCDC141 CCNB3 CCT2 CCT3 CCT6A CCT7 CCT8 CD36 CD63 CD93 CDC37 CDH13 CDH2 CDH8 CELF4 CES1 CES2 CFAP46 CFB CFHR1 CFL1 CFL2 CHCHD3 CHCHD7 CHORDC1 CHTF18 CILP CISD1 CKAP4 CKB CKM CKMT2 CLGN CLIC1 CLIC4 CLTC CLU CMA1 CMBL CMPK1 CNDP2 CNN1 CNOT12 CNP COA3 COL15A1 COL18A1 COL4A2 COL4A5 COPB2 COPS7A COQ3 COQ5 COQ6 COQ7 COQ8A COQ9 CORIN COX20 COX4I1 COX5A COX5B COX6B1 COX6C COX7A1 COX7A2L COXFA4 CP CPA3 CPLANE1 CPNE3 CPPED1 CPT1B CPT2 CPVL CRAMP1 CRAT CREB5 CREM CRIP2 CRP CRYAB CRYM CRYZ CS CSE1L CSTB CTNNA1 CTNNA3 CTNNB1 CTSB CTSD CTSZ CTTN CUL5 CUTA CYB5A CYB5B CYB5R1 CYB5R3 CYC1 CYCS DAG1 DARS1 DARS2 DBI DBT DCN DCXR DDAH2 DDTL DDX1 DDX3Y DECR1 DGLUCY DHX9 DLAT DLD DLST DMRT1 DNAJA1 DNAJA2 DNAJA3 DNAJA4 DNAJB4 DNAJB6 DNAJC6 DNM1L DNPEP DPP10 DPT DPYSL2 DPYSL3 DSP DSTN DTNA DUSP3 DYNC1H1 DYNLL2 DYNLRB2 DYSF ECH1 ECHS1 ECI1 ECI2 ECPAS EEF1A1 EEF1A2 EEF1B2 EEF1D EEF1G EEF2 EFEMP1 EFNA3 EHBP1L1 EHD1 EHD2 EHD4 EIF2B5 EIF3C EIF4A2 EIF4H EIF5A EIF6 ENO1 ENO3 EP300 EPDR1 ERAP1 ERP29 ESD ESPN ESRRA ETFA ETFB ETFDH EZR F13A1 FABP3 FABP4 FABP5 FAF1 FAHD1 FAHD2A FAM162A FAM47E-STBD1 FBLN1 FBLN2 FBN1 FCMR FDX1 FECH FERMT2 FGA FGB FGG FHIT FHL1 FHL2 FIRRM FIS1 FLG2 FLNA FLNC FLOT1 FMOD FN1 FNDC3A FNTA FREY1 FTH1 FTL FUBP3 FUNDC1 FXN GANAB GAPDH GATD3 GBE1 GC GCDH GCSH GDI1 GDI2 GFM2 GGT5 GLO1 GLRX GLRX5 GLUD1 GMPR GNAI2 GNAS GNB1 GNB2 GOT1 GOT2 GPI GPNMB GPR4 GPX3 GPX4 GRB10 GRB2 GRHPR GRIN2A GRPEL1 GSN GSR GSTK1 GSTM2 GSTM3 GSTO1 GSTP1 GSTT2 GYG1 GYS1 H1-0 H1-4 H2AC20 H2AZ2 H3-3B H4C8 HADH HADHA HADHB HAGH HAL HAPLN1 HBA2 HBB HBD HBG2 HCFC2 HDDC2 HEBP1 HEBP2 HELZ2 HEXB HIBADH HIBCH HIGD2B HINT1 HINT2 HLA-B HMGB1 HMGB2 HNRNPA1L2 HNRNPA2B1 HNRNPA3 HNRNPAB HNRNPC HNRNPD HNRNPDL HNRNPH1 HNRNPK HP HPF1 HPRT1 HPX HRC HRG HSD17B4 HSD17B8 HSDL2 HSP90AA1 HSP90AB1 HSP90B1 HSPA1B HSPA2 HSPA5 HSPA8 HSPA9 HSPB2 HSPB6 HSPB7 HSPD1 HSPE1 HSPG2 HYOU1 IAH1 IARS2 IBA57 IDH2 IDH3A IDH3B IDH3G IMMT IPO5 ISOC1 ISOC2 ITGA2 ITGA6 ITGA7 ITGAD ITGB1 ITIH1 ITIH2 ITIH4 IVD JUP KBTBD3 KCNK1 KGD4 KIAA0319L KIAA1210 KLHL41 KNG1 KPNA2 KPNA3 KPNA4 KPNB1 KPRP KRT1 KRT10 KRT14 KRT16 KRT2 KRT31 KRT4 KRT5 KRT6A KRT77 KRT9 KTN1 L1TD1 L2HGDH LACTB LAMA5 LAMB1 LAMB2 LAMC1 LAMP2 LANCL1 LAP3 LBP LDB3 LDHA LDHB LDHD LETM1 LGALS1 LGALS3 LGALS3BP LGALS7B LHPP LIMS1 LIMS2 LMAN1 LMF1 LMNB2 LMOD2 LONP1 LOXL1 LPA LPP LRG1 LRPPRC LRRC37B LRRC47 LRRFIP1 LRRK1 LTA4H LUM LUZP1 LYPLA1 LYPLAL1 LYRM4 LYZ MACROD1 MACROH2A1 MAML2 MAOA MAOB MAP2 MAP2K3 MAP3K20 MAP4 MAPRE1 MARCKS MB MCCC1 MCCC2 MCEE MCFD2 MDH1 MDH2 ME1 ME2 ME3 MECR MED13 MEGF8 MEMO1 MFAP4 MFAP5 MGST3 MICOS13 MIF MIX23 MLIP MLYCD MMP14 MMUT MPC2 MPI MRPL40 MRPS21 MRPS23 MRPS26 MRPS28 MRPS5 MRPS7 MSH5 MSI2 MSN MSRB2 MT-ATP6 MT-CO2 MT-CYB MT-ND1 MT-ND2 MT-ND3 MT-ND5 MT-ND6 MTAP MTCH2 MTPN MTX2 MUC19 MXRA7 MYBPH MYH10 MYH11 MYH13 MYH6 MYH9 MYL12A MYL3 MYL4 MYL6 MYL7 MYL9 MYO1C MYOM1 MYOM2 MYOM3 MYOZ2 MYZAP NACA NAGK NAMPT NAP1L4 NAP1L5 NAPRT NARS2 NAXE NCAM1 NDRG2 NDRG4 NDUFA10 NDUFA11 NDUFA12 NDUFA13 NDUFA2 NDUFA3 NDUFA5 NDUFA6 NDUFA7 NDUFA8 NDUFA9 NDUFAB1 NDUFAF3 NDUFAF6 NDUFB1 NDUFB10 NDUFB11 NDUFB3 NDUFB4 NDUFB5 NDUFB6 NDUFB7 NDUFB8 NDUFB9 NDUFC2 NDUFS1 NDUFS2 NDUFS3 NDUFS4 NDUFS5 NDUFS6 NDUFS7 NDUFS8 NDUFV1 NDUFV2 NDUFV3 NECAB3 NEK11 NES NFS1 NHLRC2 NIBAN1 NID1 NID2 NIPSNAP1 NIPSNAP2 NIPSNAP3A NIPSNAP3B NLRX1 NME1 NME1-NME2 NMT1 NNT NOL3 NPEPPS NPPA NR1H2 NRAP NRXN3 NUBPL NUCLEOLIN NUTF2 OBSCN OGDH OGN OLA1 OLAH OPA3 OR2C1 ORM1 ORM2 OTUB1 OXCT1 P4HB P4HTM PACSIN3 PAFAH1B1 PALLD PALMD PARK7 PARVA PARVB PAX6 PCBD1 PCBD2 PCBP1 PCCA PCCB PCDH11X PCMT1 PCSK6 PCYOX1 PDE4D PDHA1 PDHB PDHX PDIA3 PDIA6 PDK4 PDLIM1 PDLIM3 PDLIM5 PDXK PEBP1 PFDN4 PFDN5 PFKM PFKP PFN1 PGAM1 PGAM2 PGD PGK1 PGM1 PGM2 PGM5 PHB1 PHB2 PHPT1 PITRM1 PKD1L1 PKD2 PKM PKP2 PLEC PLG PLIN1 PLXNB3 PMPCB PNKD PNPT1 POSTN POTEF PPA1 PPA2 PPIA PPIF PPM1E PPM1K PPP1CB PPP1CC PPP1R12B PPP1R7 PPP2CB PPP2R1A PPP4R4 PRDX1 PRDX2 PRDX3 PRDX5 PRDX6 PRELP PREP PRKACA PRKAR1A PRKAR2A PRKCSH PRMT5 PRP4K PRR13 PRSS1 PRXL2A PSAP PSMA1 PSMA4 PSMA5 PSMA6 PSMA7 PSMB3 PSMB5 PSMB6 PSMC1 PSMC3 PSMC4 PSMC5 PSMC6 PSMD2 PSMD3 PSME1 PTGDS PTGES2 PTGR2 PTGR3 PTPN11 PTPRH PURA PYGB PYGM QDPR QSER1 RAB10 RAB11A RAB1B RAB21 RAB2A RAB5A RACK1 RAI2 RAP1B RBBP7 RBMS3 RDH13 RDX REXO2 RHNO1 RHOA RIDA RIMS1 RIPK1 RMDN1 RNASE3 RNH1 RPL10 RPL10A RPL11 RPL12 RPL13 RPL13A RPL14 RPL17-C18orf32 RPL18 RPL22 RPL23 RPL26 RPL27 RPL27A RPL29 RPL30 RPL35 RPL36 RPL4 RPL5 RPL7 RPL7A RPL8 RPL9 RPLP0 RPLP2 RPN1 RPS10 RPS12 RPS13 RPS14 RPS15 RPS16 RPS17 RPS18 RPS19 RPS2 RPS20 RPS23 RPS24 RPS25 RPS26 RPS27A RPS28 RPS3 RPS3A RPS4X RPS5 RPS6 RPS7 RPS8 RPSA RRP8 RSU1 RTCB RTRAF RXRA RYR2 S100A1 S100A10 S100A11 S100A13 S100A7 S100A8 S100A9 SAA1 SACK1H SAMM50 SAR1A SAR1B SCAMP2 SCCPDH SCFD1 SCRN1 SDHA SDHD SEC31A SELENBP1 SEPTIN2 SERBP1 SERPINA1 SERPINA3 SERPINB1 SERPINB3 SERPINB6 SERPINC1 SERPINF2 SERPINH1 SET SFPQ SFXN5 SGK1 SH3BGR SHB SHC2 SIAE SIRT5 SLC12A3 SLC25A11 SLC25A12 SLC25A20 SLC25A3 SLC25A4 SLC25A5 SLC27A1 SLC2A1 SLC35B1 SLC45A4 SLC4A1 SLC67A2 SLC8A1 SLIRP SLMAP SMG7 SMPX SMS SMTN SMYD1 SNPH SNRPD1 SNRPD2 SNRPG SOD1 SOD2 SORBS1 SORBS2 SOX2 SPARCL1 SPAST SPOCD1 SPR SPTA1 SPTAN1 SPTB SPTBN1 SRL SSBP1 ST13 STIMATE STIP1 STOM STOML2 STRBP STXBP3 SUCLA2 SUCLG1 SUCLG2 SUOX SUPT20H SYNCRIP SYNPO SYNPO2 SYNPO2L TACO1 TAGLN TAGLN2 TCF20 TCF7L1 TCP1 TF TFAM TGFBI TGM2 THBS4 TIAM2 TIMM13 TIMM21 TIMM44 TINAGL1 TJP2 TKT TLN1 TLN2 TMED10 TMEM126A TMEM143 TMEM65 TMLHE TMOD1 TNKS2 TNNI1 TNNI3 TNNT2 TNNT3 TNS1 TNXB TOB1 TOM1 TOM1L1 TOM1L2 TOMM22 TOMM70 TPD52L2 TPI1 TPM2 TPM4 TPP1 TPT1 TRAF1 TRAP1 TRAPPC8 TRAT1 TRIM33 TRIM55 TSFM TST TTN TTR TUBA1B TUBA4A TUBA8 TUBB TUBB4B TUBB6 TUBGCP3 TUBGCP6 TUFM TUT1 TXN TXN2 TXNDC5 TXNRD1 UBA1 UBE2L3 UBE2N UBE2V1 UCHL3 UGP2 UNC45B UQCC2 UQCR10 UQCR11 UQCRB UQCRC1 UQCRC2 UQCRFS1 UQCRH UQCRQ USF3 USP14 USP9X VAPA VBP1 VCAN VCP VDAC1 VDAC2 VDAC3 VIM VPS8 VTN WARS1 WDFY4 WDR1 WDR36 WIPI1 XIRP1 XIRP2 XPO1 XRCC5 XRCC6 XRN1 XYLT1 YBX1 YWHAB YWHAE YWHAG YWHAQ YWHAZ ZBTB7A ZFHX2 ZNF10 ZNF304 ZNF318 ZNF628 ZYG11A ZYX

Column: oncotarget-08-9067-s002.xls-S2-Table_S2_Significantly_differently_expressed_proteins_quantified_by_label-free_approach_after_100_mGy_exposure
Caption: Global proteomics analysis identified 1,281 proteins in total (**Supplementary Table S1**)
Genes (101): ACAT1 ACP1 AHSG AIFM1 AK2 ALDOA ANXA11 ATP5F1A ATP5F1B C4A CAVIN1 CAVIN2 CCT3 CDC37 CFL1 CHCHD3 CKM CMBL COQ9 DAG1 DBI DECR1 DLD DNAJB4 DPYSL2 DSTN DYNC1H1 ECI1 ENO3 ESD EZR FERMT2 FH FLNA GLRX5 HADH HNRNPA1L2 HNRNPA2B1 HSD17B1 HSPA8 LDHB LETM1 LGALS1 LGALS3 LUM MCCC1 MDH2 ME3 MECR MYBPC3 MYH10 MYH11 MYL2 MYL3 MYL6 MYOM1 MYOM2 NDUFA3 NDUFA8 NID1 NMT1 NPM1 PARK7 PCMT1 PDHA1 PDHB PGAM2 PGK1 PGM1 PKM PLEC PNPT1 PPP1CB PRDX3 PRDX5 PRDX6 PRELP PRKAR1A PSMA5 PSMA6 PYGM S100A1 SH3BGR SOD1 SOD2 SPTA1 SUCLG1 SUCLG2 TCP1 TMOD1 TNS1 TOM1L2 TPM2 TPT1 TUBA8 TXN UQCR10 UQCRC2 UQCRH VCAN VIM

Column: oncotarget-08-9067-s002.xls-S3-Table_S3_Significantly_differently_expressed_proteins_quantified_by_label-free_approach_after_100-500_mGy_exposure
Caption: Global proteomics analysis identified 1,281 proteins in total (**Supplementary Table S1**)
Genes (224): A1BG ACAA1 ACADM ACADVL ACAT1 ACO2 ACOT13 ACTC1 ACTN2 ADH5 ADPRHL1 AHSG AIFM1 AK2 AK3 ALDH7A1 ALDH9A1 ALDOA AMBP ANK3 ANXA11 ANXA2 ANXA6 ANXA7 ATAD1 ATP2A2 ATP5F1B ATP5ME ATP5PB AZGP1 BAG3 CA1 CA2 CALR CAPZA2 CAVIN1 CAVIN2 CCT3 CCT6A CDC37 CHCHD3 CILP CKB CKM CMBL COQ5 COQ9 COX4I1 COX5A COX6C CPNE3 CRAT CRYZ CS CYB5R3 CYC1 DBI DBT DECR1 DLAT DLD DLST DMD DNAJA2 ECH1 ECI1 EEF2 EIF5A ESD EZR FABP3 FABP5 FERMT2 FH FIS1 GAPDH GLRX5 GLUD1 GOT1 GPI GPNMB GSTO1 H2AC20 H3-3B H4C8 HADH HIBADH HNRNPA1L2 HNRNPA2B1 HSD17B1 HSP90AB1 ITGA6 IVD KRT1 KRT5 KRT9 LACTB LAP3 LDHB LETM1 LGALS1 LGALS3 LGALS3BP LYPLAL1 MAOA MAOB MAP4 MCCC1 MCEE MDH1 MDH2 ME3 MECR MLYCD MMUT MT-CO2 MTX2 MYBPC3 MYH10 MYH11 MYH7 MYL2 MYL3 MYL4 MYL6 MYOM1 MYOM2 MYOM3 NAP1L4 NAXE NDUFA3 NDUFB3 NDUFB7 NDUFS1 NDUFS7 NDUFV1 NEBL NID1 NID2 NIPSNAP2 NMT1 NNT NPM1 OPA1 PARK7 PCBD2 PCCA PCMT1 PDHA1 PDHB PDK4 PEBP1 PGAM1 PGAM2 PGK1 PGM1 PHB1 PKM PLEC PNPT1 PPA2 PPIF PPP1CB PRDX2 PRDX3 PRDX5 PRDX6 PRKAR1A PRSS1 PRXL2A PSMA5 PSMA6 PSMC5 PYGM RIDA RNH1 RPL12 RPL18 RPL27 RPL27A RPS19 RPS20 RPS23 RPS27A RPSA S100A13 SAMM50 SDHA SERPINB6 SLC25A3 SLC8A1 SOD2 SPTA1 SPTBN1 SRL SUCLA2 SUCLG1 SUCLG2 TF TGFBI TIMM13 TNNT2 TOM1L2 TPM2 TPT1 TTN TTR TUBA1B TUBA8 TUFM TXN UGP2 UNC45B UQCR10 UQCRB UQCRC1 UQCRC2 UQCRFS1 VCAN VDAC1 VDAC2 VDAC3 WARS1 WDR1

Column: oncotarget-08-9067-s002.xls-S4-Table_S4_Significantly_differently_expressed_proteins_quantified_by_label-free_approach_after_500_mGy_exposure
Caption: Global proteomics analysis identified 1,281 proteins in total (**Supplementary Table S1**)
Genes (419): A1BG AAMDC ABHD10 ABLIM1 ACAA1 ACAA2 ACADM ACADVL ACAT1 ACO1 ACO2 ACOT1 ACOT13 ACP1 ACSL1 ACSS1 ACTC1 ACTG1 ACTN2 ACTN4 ACTR1A ADH1C ADH5 ADPRHL1 AGT AHNAK AHSG AIFM1 AK1 AK2 AK3 AKR1B1 ALB ALDH2 ALDH4A1 ALDH5A1 ALDH7A1 ALDH9A1 ALDOA ALDOC ANK3 ANXA11 ANXA2 ANXA5 ANXA6 ANXA7 APOA1 APOH ARHGDIB ATAD1 ATP2A2 ATP5F1A ATP5F1B ATP5F1D ATP5ME ATP5MK ATP5PB ATP5PD ATP5PF AZGP1 BAG3 BLVRB C1QBP C4BPA CA1 CA2 CALM2 CAPNS1 CAPZA2 CASQ2 CAT CAVIN1 CAVIN2 CCT3 CCT5 CELF4 CFL1 CFL2 CHCHD3 CKB CKM CKMT2 CLIC1 CLIC4 CNDP2 COL15A1 COL6A1 COL6A2 COL6A3 COQ3 COQ5 COQ6 COQ9 COX4I1 COX5A COX6B1 COX6C COX7A1 CPNE3 CPT1B CRAT CRIP2 CRYAB CRYM CRYZ CS CSRP3 CSTB CTSB CYB5A CYB5R1 CYB5R3 CYC1 DAG1 DBI DBT DCN DCXR DDAH2 DDX3Y DECR1 DES DLAT DLD DLST DMD DNAJA2 DNAJB4 DPYSL2 DSTN DUSP3 ECH1 ECHS1 ECI1 EEF1D EEF1G EEF2 EIF4A2 EIF4H ENO1 ENO3 ETFDH FABP3 FABP5 FH FHL2 FIS1 FLNA FTH1 FTL GAPDH GBE1 GCSH GDI1 GLO1 GLRX GLRX5 GLUD1 GNB2 GOT1 GOT2 GPI GSN GSR GSTK1 GSTM2 GSTM3 GSTO1 GSTP1 GYS1 H3-3B H4C8 HADH HADHA HADHB HAGH HBD HIBADH HNRNPA1L2 HNRNPA2B1 HNRNPK HPX HRC HRG HSD17B1 HSDL2 HSP90AA1 HSP90AB1 HSP90B1 HSPA1B HSPA5 HSPA8 HSPA9 HSPB7 HSPD1 HSPG2 IARS2 IDH2 IDH3A IDH3B ILK ITGA6 ITIH2 ITIH4 IVD JPH2 KTN1 LACTB LAMB1 LAMC1 LAP3 LDB3 LDHA LDHB LDHD LGALS1 LGALS3 LGALS3BP LMNA LONP1 LRPPRC LUM LYPLAL1 MAOB MAP4 MCCC1 MCCC2 MCEE MDH1 MDH2 ME3 MECR MLYCD MMUT MSN MTX2 MYBPC3 MYH10 MYH11 MYH7 MYH9 MYL12A MYL2 MYL3 MYL4 MYL6 MYL9 MYOM1 MYOM2 MYOM3 MYOZ2 NACA NAMPT NAXE NDUFA10 NDUFA11 NDUFA13 NDUFA2 NDUFA3 NDUFA8 NDUFA9 NDUFAB1 NDUFB10 NDUFB3 NDUFB7 NDUFB9 NDUFC2 NDUFS1 NDUFS2 NDUFS3 NDUFS4 NDUFS6 NDUFS7 NDUFS8 NDUFV1 NDUFV2 NEBL NID1 NID2 NIPSNAP2 NMT1 NNT NPM1 NUCLEOLIN OBSCN OPA1 PARK7 PCBD2 PCBP1 PCCA PCCB PCMT1 PCYOX1 PDHA1 PDHB PDHX PDIA3 PDLIM3 PDLIM5 PEBP1 PFKM PFKP PFN1 PGAM1 PGAM2 PGK1 PGM1 PHB1 PHB2 PKM PKP2 PLEC PPIA PPIF PPP1CB PRDX1 PRDX2 PRDX3 PRDX5 PRDX6 PRELP PRKAR1A PRKAR2A PRSS1 PSMA4 PSMA5 PSMA6 PSMA7 PSMC3 PTGES2 PYGB PYGM QDPR RIDA RNH1 RPL12 RPL14 RPL18 RPL27 RPL27A RPL29 RPL30 RPL36 RPLP2 RPS19 RPS20 RPS23 RPS27A RPS3 RPS8 RPSA S100A1 S100A13 SAMM50 SDHA SDHB SELENBP1 SERPINB6 SERPINC1 SERPING1 SH3BGR SIRT5 SLC25A12 SLC25A3 SLC8A1 SLMAP SMYD1 SOD1 SOD2 SORBS1 SORBS2 SPTA1 SPTAN1 SPTBN1 SRL ST13 STOML2 SUCLA2 SUCLG1 SUCLG2 SUOX TF TFAM TIMM13 TMOD1 TNNC1 TNNI3 TNNT2 TOM1L2 TPI1 TPM2 TTN TUBA1B TUBA8 TUBB TUFM TXN TXNRD2 UBE2N UGP2 UNC45B UQCR10 UQCRB UQCRC1 UQCRC2 UQCRFS1 UQCRH VAPA VCAN VCL VCP VDAC1 VDAC2 VDAC3 VIM WARS1 WDR1 YWHAE YWHAZ

Column: oncotarget-08-9067.nxml--Symbol
Caption: Global proteomics analysis identified **1**  Significantly deregulated proteins shared in all radiation dose groupsACAT1AHSGAIFM1AK2ALDOAANXA11ATP5BCCT3CHCHD3CKMCOQ9DBIDECR1DLDECI1FHGLRX5HADHHNRNPA1L2HNRNPA2B1HSD17B10LDHBLGALS1LGALS3MCCC1MCEEMDH2ME3MECRMYBPC3MYH10MYH11MYL2MYL3MYL6MYOM1MYOM2NDUFA3NID1NMT1NPM1PARK7PCMT1PDHA1PDHBPGAM2PGK1PGM1PKMPLECPPP1CBPRDX3PRDX5PRDX6PRKAR1APSMA5PSMA6PTRFPYGMRPS27ASDPRSOD2SPTA1SUCLG1SUCLG2TOM1L2TPM2TUBA8TXNUQCR10UQCRC2VCAN
Genes (72): ACAT1 AHSG AIFM1 AK2 ALDOA ANXA11 ATP5F1B CAVIN1 CAVIN2 CCT3 CHCHD3 CKM COQ9 DBI DECR1 DLD ECI1 FH GLRX5 HADH HNRNPA1L2 HNRNPA2B1 HSD17B10 LDHB LGALS1 LGALS3 MCCC1 MCEE MDH2 ME3 MECR MYBPC3 MYH10 MYH11 MYL2 MYL3 MYL6 MYOM1 MYOM2 NDUFA3 NID1 NMT1 NPM1 PARK7 PCMT1 PDHA1 PDHB PGAM2 PGK1 PGM1 PKM PLEC PPP1CB PRDX3 PRDX5 PRDX6 PRKAR1A PSMA5 PSMA6 PYGM RPS27A SOD2 SPTA1 SUCLG1 SUCLG2 TOM1L2 TPM2 TUBA8 TXN UQCR10 UQCRC2 VCAN
